Paper: PMC4664893
Gene lists read by software from the paper's tables and supplementary files (Rummagene). Names were converted to human gene symbols, whatever the organism studied; row order is not kept.

Column: srep17369.nxml--Nearby_gene_s
Caption: that have been formally associated with CRC risk in GWAS were investigated in EC (**Table 2**)  Association statistics for the known CRC SNPs tested in EC, and vice versaMTHFRLAMC1DUSP10TERCTERTPITX1CDKN1AEIF3HMYCGATA3NKX2-3, SLC25A28POLD3COLCA1, COLCA2, POU2AF1CCND2DIP2B, ATF1BMP4GREM1CDH1, CDH3SMAD7RHPN2BMP2HAO1LAMA5CYP19A1HNF1B
Genes (20): LAMA5, RHPN2, TERT, GREM1, SMAD7, BMP4, PITX1, CYP19A1, GATA3, BMP2, CCND2, LAMC1, DUSP10, CDKN1A, MTHFR, MYC, EIF3H, HAO1, POLD3, HNF1B
